Paper: PMC12284374 (part 4 of 4)
Source: Rummagene, which extracts columns of genes from supplementary tables. Genes are given as human symbols even where the study used another organism, and not in the table's order.

Column: mmc3.xlsx-Table_S3-Unnamed_86
Genes (1382): FCMR, SPRED2, IRAK1, HSPA8, CKAP5, TMEM200A, SYNE2, RPS9, MYLIP, FDPS, TNPO2, CENPN, ZNF624, NEFH, CYP26A1, IL9R, FBXO25, MBD2, GUF1, PKM, RACGAP1, FXYD5, PIK3IP1, PLXNA3, TSLIG2, IL36R, MFSD2A, WARS1, TRIM23, KLHL7, NADK, PRKCZ, HP1BP3, H2AC11, APOL2, ANKRD49, SPDYE6, PTPRM, ZC3H7A, LONP1, MAL, MAPK1, ADAM8, LRRC34, KLC1, GTF2H3, UBE2Q2, MRPL20, FAH, GRSF1, ZNF669, KIF14, SLC45A4, HNRNPL, POLR2M, VCL, GTF3C5, ITGAX, GMFG, GGNBP2, ICAM1, TTC5, SH2B1, CLCN7, MCEMP1, COL10A1, VSIG10, SNCA, H1-3, PRKCI, COG7, RANBP3, KLHL17, DAD1, LST1, MVK, PCGF2, MAK, POLR1G, HGSNAT, MECP2, PARK7, CD82, APTX, BCS1L, ERC2, INTS3, DNAH17, DRAM2, ZFP30, CALCOCO1, SSR4, H1-5, RPS2, USP51, E2F8, DNAJA1, CAMLG, CDCA8, HLA-DRB1, SHMT1, RPS27L, RSL1D1, RPL3, AIG1, HSP90AB1, SLC25A28, DDX19B, NMNAT3, H2AC4, PTCD2, ZDHHC15, INPP1, OTUD1, ZNF573, AGAP9, DTWD2, COTL1, RPS6KB1, FAABTP, MESD, ERGIC2, TIMM8B, PPP1R12B, KLF5, ACSBG1, NDC80, TMEM263, CEP350, GPR171, DOCK5, GNLY, PHAF1, GTF2A2, LIMD1, HSF2, XCL1, SLC25A15, MRPL4, SAC3D1, CD69, GFUS, RPL17, KDM4B, EIF5A, MCPH1, C1orf56, MED23, NATD1, KMT2E, MXRA7, TAF1B, KRI1, DDT, LYSMD2, CKAP2, SYTL2, CAV3, TRIR, HDAC6, ZNF275, VAMP3, MZB1, BCOR, FOXJ2, KIF22, ACTR3C, TTK, GZMB, DCAF15, SLC25A42, MECOM, NFRKB, COMMD3, UBB, MAVS, PDCD4, SEMA4G, CFAP263, PDCD1, FADS1, RANBP17, RASAL2, ZFYVE26, ARL5B, SMG7, RPS27A, FAM111A, BTBD3, HPCAL1, ANKRD16, NUP205, PKNOX1, HDX, DBF4B, PPP2R3B, MRPL11, HECW2, RNF138, HJURP, ZNF8, CDKN1B, TNFSF14, MRPL3, ZNF675, ZNF615, CPA6, PLEKHA3, RPS8, LAS1L, SOAT1, CISD3, SF3B5, ZNF500, POM121C, PTK2, UBQLN4, EEF1E1, HDAC1, PAICS, RNF149, TNFRSF18, KCTD20, MSRA, SDK2, SYF2, RAB13, COX7B, EEF1B2, NFKBIA, ZNF45, IST1, SATB1, HMGCR, DOK6, WDR59, PPP1R15A, MYO1F, ARL5A, SP2, PIAS4, H4C5, IER2, NR2C2AP, ATP5MC1, DPF3, CENPP, GNAI1, ACTR3, MLEC, CNIH4, RAB28, NDE1, TGFBR2, ABI1, GATC, CCDC117, EIF1B, PKD2L2, NIFK, DISC1, ATG16L2, PABPN1, PARG, CYP7B1, SRP72, IQGAP1, PCBP1, NFKBID, LPXN, BTG2, RPN2, MTHFR, CHST7, BMP2, TCTN3, SLC3A2, EGR1, ZNF281, ISCA2, NRBF2, PODXL2, CEP83, ZNF619, SUPT20H, KIF24, MYBL1, FKBP1A, SMARCD1, MT-ATP8, YBX1, KYNU, PXDNL, EVI5, USP15, ORAI3, FAM8A1, RBM5, CCNDBP1, TIGIT, AOPEP, SLC39A6, H3C2, KIAA0319L, GUCA1B, SDF2L1, H3C4, ZNF41, KCNMA1, CASTOR1, MAPK3, PRRC2A, MYL12A, RAB40C, LGALS2, QTMAN, EHD4, PLCB1, SPSB3, TRAIP, RITA1, ACTB, TRPM2, CCDC91, ZBTB20, RIPOR3, ZNF331, PMEL, PSMC5, FRY, UTP4, EZH1, CDK10, NCOA3, NUP62, RCCD1, COPB1, LMAN1, STK40, SMAD4, ATRX, GTF3A, UCHL3, ZFYVE21, PPT1, SEC14L1, MAP3K11, TACC3, HSP90AA1, ZFAND2A, CAPG, SCD5, FAM234A, KIF3B, OTUB1, NOP14, METAP2, CDC6, SGPL1, ZNF441, PCNX2, TMLHE, C1orf21, SLX4, MARF1, CCAR2, APOLD1, HAVCR2, AP5S1, HLA-C, NIT2, RPL27A, DIAPH3, LIN9, H2AC17, NME9, CSE1L, PPIB, CAD, ATP6V1B2, SNAP23, CHD4, RPS10, NRIP1, ENKUR, TRIP10, DHX9, PIK3R2, FAM194C, SOX5, TSEN34, DUSP22, APC, LRRC75A, DBP, FOXP4, HDAC8, NLRP3, HMGB2, NMT2, B4GALNT1, PSME2, FUNDC1, UPF3B, ASB2, H4C9, SLC25A26, PTBP2, ARID1B, HERC3, ZNF84, POLE, NME1, HSPA4, ECT2, HERPUD1, JUND, TPI1, EFNB2, AFG1L, POLR3D, PRCP, PHC1, CUL3, ATP8B4, MAN1C1, KCTD2, NCOA6, TXN, SPRYD3, XRCC3, CNOT9, HAUS3, TATDN3, ZIK1, GCH1, MLLT1, NAA20, TMEM223, ABHD12, RNASET2, KCNQ3, FAM124A, IFT25, AATF, NMT1, TOE1, S100A4, CALHM6, PARP9, POC5, TRMT1, SYNCRIP, H2AC20, TAMALIN, GOLGA8O, SH2D3C, CKAP2L, GTSE1, EIF4A1, ENTREP2, JAM2, BRPF1, HEATR3, FRS3, MPHOSPH6, CRNKL1, MGAT5, USP42, TMEM64, PTPN3, CDC23, AHNAK, TP53RK, SETD3, PDE4D, SPNS3, ISM1, PLEKHG1, FGFBP2, MYDGF, SORL1, STS, FAM149B1, HLA-DPA1, HLA-DOB, FLOT2, C12orf60, ZCCHC8, CRTAM, GINS4, XCL2, NDUFA3, HSDL2, USP49, TOMM6, MRPL45, UAP1, PITPNC1, CIRSR, ST3GAL4, SIGMAR1, PTPN13, LBH, LTA, FAM241A, GZMA, RDH10, GON4L, RPS19, FHIP2A, EBAG9, LPCAT2, KDM3A, S100A6, SLC27A3, HNRNPD, FBP1, TAF7, HSPD1, SMARCAL1, RUNX3, SQLE, HS2ST1, RFWD3, GRM7, LTB, UXS1, CMTM7, RPL8, IGFBP2, PLCL1, NCAPG, ZNF17, IER3, MORF4L2, IFFO1, RTN4, RPL23, JUN, AMPD3, LRPPRC, RAB33A, RGPD1, PTPRA, DYRK4, GBP1, GAPDH, NEXMIF, GATA3, HLA-DRA, AFF3, PNPLA2, RIN3, TMX4, CBR1, REEP4, RPS18, PPIAL4G, B4GALT6, FAM174C, PLCG2, NR4A2, PMAIP1, ORC6, MIF, USP14, NIT1, METAP1D, NFATC3, CBX5, LYAR, CPAP, RYR1, ESCO2, ZNF596, NME2, ZNF574, BRD10, WDR74, CD320, NCS1, BRMS1, ADARB2, TMC4, NPIPB5, LYRM7, FHL3, ENO1, TMSB10, ATG13, TMEM234, PRKAR2B, PEX6, S100A11, OAT, RPF1, APOL6, PSEN2, ZNF660, CDYL, LY9, RPS4Y1, ESS2, SYNJ2, PWWP3A, ZNF14, MAT2B, CRY1, PCIF1, POC1A, RIPK1, STN1, KDM5C, FAR2, ATP10A, GNA15, SNORC, BARD1, SETDB2, INSRR, NUDCD1, ADAT1, DDX1, TSR1, MPP2, COP1, PPID, THBS3, ZNF485, HDHD5, NTAN1, PDE7B, RPL11, GRAMD1B, ZBTB14, SCAF1, SLC11A2, C19orf38, RPS3A, AURKB, SUCLG1, FAM78A, LTBP1, SLFN13, KAT6A, CDK1, KCNQ2, SNTB2, UEVLD, SURF6, AP1M1, RALGAPB, NUCLEOLIN, IP6K2, CLEC12A, RRM2, CENPL, CD7, EXOSC7, PEX16, FBXW4, AFF4, NCAM1, SLF2, TPM1, KIR2DL1, WIPI2, ROMO1, TSG101, CYP51A1, KIZ, HOMER3, GRK5, C21orf58, MRPL40, ERI3, RASGRP1, MFAP3, MTA3, ZNF658, RHBDF2, MDP1, CD300A, AKAP8L, VAMP2, ARID5B, VRK3, SPATA13, HERC2, AGTPBP1, DCTPP1, POU2F2, RAB29, WASHC4, TBC1D1, RGP1, ZFP92, TUT4, HAPLN3, VIM, GPR132, H3C1, COL18A1, SFI1, RNF113A, PHF5A, PPP1R16B, LENG8, CYB5B, DDX60, STK24, ZNF524, TAF9, EPHA1, BMF, CNTNAP2, IL12A, PCBP3, HADHB, RAB5A, EME2, TUBD1, DNAJB7, FZD6, KLRF1, METTL1, RPS3, LETMD1, PPM1A, ANXA2R, STAT5B, CIT, RABGAP1L, NPM1, ADAMTS17, MMP23B, ZNF774, ACSS1, BCAS3, GSTO2, KIF27, AMT, DENND10, USP24, IFT54, SPINK2, WDR36, PAPOLA, THOC2, NCR2, DPP8, CLEC9A, CYTH3, CCT5, H4C3, CYSTM1, AIF1, FOXM1, SGO1, PIK3R1, NCK2, PGPEP1, CENPC, SAMD13, SNIP1, NEMP1, PDE4A, PPFIBP1, IFI16, MRPL22, H2AC13, RRP9, NOP16, LRRC42, FMNL2, TWIST1, LMBRD2, MRTO4, SLC29A2, MINDY1, SLC39A7, REN, KCTD13, XKR6, ILRUN, NSL1, FBXO5, THYN1, GGCX, CHMP1A, BRWD1, DMTF1, TRPC4AP, WDR4, SULT1A2, PDIA3, UBA3, GSTP1, GLIPR2, F12, SEC24B, CFAP36, SBK1, CCT8, ARHGAP31, GZMH, DUSP3, MAGI2, IPMK, LGALS3, H4C16, ZNF502, RNF115, CHCHD10, XPA, HMMR, ALOX5AP, KLRK1, SENP7, RGS2, DHX29, CDNF, GRIK1, CLEC2D, ARL2, PHIP, ZNF512B, ELP5, RORA, AGO3, CASP7, OSTC, RPS14, NACC1, KICS2, UBASH3B, CDC25C, ANXA11, GPAM, GTF3C6, OGDH, SVIL, CKS2, GAR1, H2AC21, CCT4, TPM4, PABPC4, EIF2B4, SCARF1, GPATCH1, RINL, COMMD8, HLA-DQB1, TET3, EVA1C, RPLP1, NCR3, KIF23, MANF, KNL1, ATF7, KLHL5, PET100, SMARCA5, CD86, CCT2, USP1, RPS16, YPEL1, IRF2BP1, PRMT9, RNF181, ZNF208, CBX3, FAM174B, RHBDD3, FAM89B, PRR11, GNA12, ZNF141, NEK10, MALT1, MED21, SYNM, DBF4, HMGN3, RPL10A, PSMB8, GTF2A1, YAF2, INTS6, ISOC2, CBX1, AHR, ATP7A, OTUD6B, MTRFR, MRPL41, H1-4, MKI67, ZNF595, SCUBE1, HMGXB4, ZNF83, PRKCA, P2RY10, CCDC174, MRPL48, UBXN4, STMN1, H2AC25, ZBTB40, GPR82, PYHIN1, NPM3, MCUR1, PYCR3, ERO1B, POLR2H, RELA, ERMAP, HNRNPAB, CDHR3, H4C11, CNNM3, NIPA1, ERFE, AGPAT5, CENPQ, KIAA1958, SSB, XIAP, PARPBP, CEP57L1, ADAM19, LLGL2, SAFB2, TMT1A, ARHGAP42, PIM2, SENP6, ZSWIM9, ZC3H10, MARCKSL1, TUBB6, ATN1, CXCR6, SLC25A32, CD59, INO80B, FCRL3, YPEL3, DGAT1, RGPD3, FKBP5, VDAC1, TTC39B, FABP5, RPL36, CNNM1, CRY2, MIEN1, CTSW, DCAF11, COX18, CSNK2A2, CHD8, GLUL, PRKG1, IRAG2, HSPA5, DGKG, CORO1B, PDIA4, CEP76, MYL11, CNBP, MT-ND4L, PRKCB, NABP1, PTMA, DTNB, SPC25, NUP93, ARL16, TOP2A, EDEM1, SPON1, POPDC2, COL21A1, TP53TG5, NIP7, RORB, SLC44A2, CATSPERG, TBC1D31, IVNS1ABP, RIPK2, CARHSP1, KLB, ZSWIM8, FASN, CABYR, CALR, GPR18, KMT5A, DSG2, ATG3, RXRB, SHLD3, GPHN, POLH, ZNF738, ROCK2, SMIM26, PRPSAP2, PPM1G, C12orf76, SEC24A, PRELID1, SBNO2, NUSAP1, NFKB2, CCND2, BBS10, ARID4A, USP28, PPP2R5C, CMTR2, PLXDC2, RXRA, PLAGL1, TRAFD1, TAF5L, LNPEP, RMND5A, GBP5, CREBZF, GNG10, RPS12, UNC13D, WDFY2, ZCCHC3, APBB3, BLOC1S5, OXNAD1, S1PR5, RING1, MRPL34, SLK, ZBTB47, PGAP3, RBL1, SELENON, EAPP, HS3ST3B1, PRKCD, H3C7, FBXL17, MSMO1, PTDSS1, MAP1S, GSE1, LFNG, WEE1, SLCO5A1, CD200R1, PNN, NDRG3, C5AR1, BRD7, DNTTIP2, P2RY12, RAB30, NDFIP2, SMC4, GNB2, NUS1, RPRD1B, KIF11, NLGN3, CREBRF, OXLD1, CISD1, MRFAP1L1, CFDP1, RPL37A, DDX21, CXCR4, HNRNPC, ENDOV, LIF, TMPO, ZDHHC14, SPAG7, RPLP0, CNST, ARSA, DHODH, CSF2RA, GAS7, LIMD2, GMEB1, PARL, FOSL1, IFNGR2, SARDH, DOLK, ALDH1B1, EMP3, ATF7IP2, SCG5, GPR68, RPS24, CDCA3, LIN54, PDCD6IP, PHB2, ARPC5L, CCSER1, ASRGL1, MICU1, FGD3, MAP3K5, RPL12, CEP85L, RBMX, GARRE1, GEN1, CPVL, PHF10, CD48, SAMSN1, PPP1R1C, HMGCL, EXOC5, ATP6V1H, ATP5PD, TBC1D10A, NDUFB7, TNFRSF10C, TXNL4B, ST3GAL2, BRMS1L, CDC42, CD55, SNRPA1, IFT56, FAM117B, SFT2D2, SORT1, RPS5, OPTN, HTT, ENPP1, GPATCH4, C1QBP, HTRA2, RAN, HEXIM1, CBFA2T2, TIRAP, VAMP8, PEX14, KIF18B, CHD6, PRDM16, ANKRD39, PUS1, DAB1, KLHL18, TZMP1, CSNK1D, CDK6, CXCL8, CITED4, WBP1, YPEL2, PRPSAP1, TMEM80, TIAM1, RUBCN, CTDSPL, TLE1, DCLRE1C, ANP32E, CXCL2, FAM216A, APRT, CROCC, CEBPG, H2BC21, DCTN4, ABR, LAMB1, WDSUB1, ITGB7, TMED2, PYROXD1, FAM117A, JUNB, PHACTR1, VARS1, SCRG1, KDM2B, SNRNP40, SH3BGRL3, PPP1R14B, MYO9B, H1-2, BICD2, PDCL3, CCL20, KANK2, WRN, GIMAP7, TUSC2, TCTA, RC3H1, RHBDD2, BSPRY, FKRP, SH2D1A, ZDHHC9, FMR1, MTDH, LDHA, CLIC3, TNFSF10, SPG11, ZNF234, ANXA1, C11orf58, INTS8, MACROD2, IL20RB, GNG4, RANBP9, NCBP2AS2, INPP5A, ARHGAP32, PTAFR, RPL21, LASP1NB, CLCN2, CLIP2, RPL6, CARD8, BRICD5, GPATCH3, UGP2, GNAO1, CDH1, ZBTB49, TBC1D9, ARG2, SAPCD1, SFMBT2, CNTROB, MPZL3, PAIP2B, LRRC59, SHCBP1, RRP15, ZFAT, SLC25A51, RIOX2, HIC1, KIF13B, BTBD1, NFKBIZ, DNASE1L3, ISG20L2, DNMT3A, TLR6, AKR1A1, INPPL1, RNF168, RTF1, SEMA4D, TMC6, PTPN14, GALNT2, PRPS2, CD33, RAB8A, CARMIL1, BRD8, SF3A2, DYNC1I2, CASC3, IFNG, RHOG, SH3BP2, GTF2F1, ZNF283, CIITA, ITPRID1, LYG1, IL13RA1, RPL26, IDI2, PIWIL4, HSPE1, H2AC8, PDXDC1, PSAT1, PAK1, SRM, TANC2, REPIN1, NCOA1, CNPY2, METRNL, SLC12A4, PAG1, BRF1, TBCEL, UBE2D2, FKTN, ABHD15, KLHDC3, SPPL2A, ABCC5, UBE2B, PGAM1, POGZ, H4C15, TEX14, RPS6, ATP8A1, TPCN2, SAMD12, GFPT1, EML2, C3orf52, H1-10, IL1R1, CENPK, METTL4, RFX1, CDK19, SUGP2, DNAJA3, MSRB3, LDHB, NAP1L4, RPL13, SQSTM1, UPF2, ZNF808, UBE3C, ALDH6A1, ATAD2, CSRNP1, IL10RB, DNAJB11, ZBTB7B, ZNF546, SLC39A9, NFATC1, PAF1, TXK, STK17B, THEMIS, LTBP3, NUDT9, EEF2KMT, ITGB2, LAMA3, CCZ1, HIPK1, NCAPD2, H2AC14, TMEM120A, SLC4A1AP, ZMIZ1, MPV17L2, JMJD8, KIF18A

Column: mmc5.xlsx-Table_S5-Unnamed_4
Genes (588): INSL3, RELN, NECTIN2, PODXL2, SPX, COL4A2, WNT9B, CDH1, CD70, LEP, IL1RAP, IL26, TGFA, COL16A1, CD200, WNT11, ICAM4, FLT3LG, NLGN2, IL1RN, TNFSF13B, INSL5, ANGPT2, TGM2, LAIR1, CCK, FGF2, RLN3, CD34, BMP7, NRXN1, FCER2, SEMA7A, HLA-B, COL21A1, LAMA3, COL6A5, RSPO1, CCL5, CLU, CCL16, GHRH, FGF22, FGF8, ALCAM, PDGFB, KLRB1, XCL2, DLL4, CD80, IGF1, CLSTN3, NRG2, GDF6, SDC1, ESAM, CDH3, SEMA4A, COL15A1, PDCD1LG2, TNFSF14, NPY, PRLH, CSF3, RAET1E, IL13, TNC, LCN2, TAFA5, COL1A1, PTPRD, SDC2, SEMA6D, SAA1, ANGPT4, IFNL1, NMB, IFNL2, DLL3, MST1, ULBP3, PPBP, CDH6, VTN, C1QL3, TENM4, EPO, NRXN3, PSPN, BMP8A, CCL17, CLEC2A, SLITRK6, CXCL3, CNTN1, COL12A1, CRTAM, PPIA, PLA2G2A, FLRT1, IL1A, COL22A1, WNT7B, INS, ADM2, ASIP, COL4A3, VWF, ANGPT1, ALB, CCL20, GNRH2, CD99, PTPRS, NTF4, IL22, COL5A2, RSPO2, IL37, IGFL3, IL36A, HLA-E, CXCL16, CADM3, IL19, FN1, WNT8A, KITLG, TGFB2, APLN, THPO, SELPLG, COL6A1, COL27A1, PGF, CD276, CCL26, F11R, HBEGF, CCL7, ICAM1, QRFP, GDF9, FGF6, IL5, CD52, ADIPOQ, CALCB, AGRN, IFNB1, TNFSF9, VEGFA, PYY, DHH, DSC2, MDK, ENTPD1, EREG, TF, GAL, CCL18, THY1, COL9A3, CSF1, COL7A1, FGF1, COL1A2, EFNB2, GNRH1, SHH, VEGFD, NPPA, GJA1, LRRTM3, JAM2, COL18A1, CCL1, COL14A1, TNFSF13, IL1B, RTN4R, PVR, WNT10A, SELE, COL8A1, TENM1, AGRP, LRRC4C, CSF2, CEACAM6, RSPO4, PLAUR, GHRL, INHBE, CD93, IL3, BDNF, COL26A1, CD86, CD55, CCL25, MSTN, SEMA3A, NTS, IL2, NCR3LG1, PSAP, IFNE, CADM1, OSM, CD274, OXT, NODAL, COL8A2, RLN1, ADM, MADCAM1, SPP1, LRFN5, UCN2, COL17A1, LTB, C3, FTL, SEMA3F, NPB, CD320, C1QL4, NRXN2, THBS2, IL36RN, GALP, NTF3, LPAR3, VIP, IGFBP3, SEMA5A, LIF, PNOC, APOB, PDGFD, ULBP2, OMD, SFTPD, CD226, COL28A1, TAC1, COL4A5, THBS1, MLN, NSMF, COL5A1, FGF20, EFNB1, APP, COL6A2, COL3A1, NXNL1, PDGFA, EDN3, IAPP, PF4, IL11, LTA, LRPAP1, NPFF, SCT, ERVH48-1, CNTF, COL10A1, CCL3, IFNA2, CXCL12, CXCL1, BTC, PTN, GJC1, RSPO3, BMP6, LRFN4, PENK, LHB, PROK2, LRRTM1, COL6A6, FTH1, JAM3, WNT16, NLGN3, CRLF2, CXCL11, TAC3, SEMA4C, BST2, CDH7, CCL2, VCAM1, PROC, BMP2, ADCYAP1, HCRT, CEACAM1, IL9, HFE, HEBP1, APELA, GDF3, RBP4, GDF10, RLN2, MPZL1, CXCL8, NGF, EFNA3, AGT, FSHB, UCN3, CD248, IFNA5, TRH, IL7, FGF9, VEGFB, TSHB, COL4A6, RNASET2, LRRTM4, FGF4, C5, GPR15LG, CSPG4, CD58, NLGN1, SEMA4D, CXCL2, HGF, SOSTDC1, NCAM1, CDH5, ICOSLG, RARRES2, TNFSF11, IL15, NLGN4Y, IFNK, XCL1, CCL22, CXCL5, COL6A3, NECTIN1, SLITRK2, CX3CL1, CD44, APOE, IL18, WNT2, GP1BA, IGF2, TENM3, IL17C, TGFB1, TNF, JAG1, TSLP, NELL2, TULP1, BAG6, WNT3, SLITRK5, HLA-A, IL20, FGF5, WNT1, EFNA2, POMC, GDF5, DSG1, FLRT3, BMP5, PLG, CD40LG, IL17F, MICA, GDF7, WNT3A, DLL1, NRG1, CD48, LGALS3, GAS6, TNFSF10, COL20A1, LGALS9, CD1D, CCL23, MICB, KNG1, HLA-G, EDN2, NRG3, CLSTN1, SPN, NRTN, TAFA1, IL10, COL9A2, KISS1, IL4, DSC1, WNT4, PRNP, RAET1G, CCL24, HLA-F, WNT9A, CCL3L1, APLP2, COL11A2, GAST, IL33, GRP, IFNG, CXCL14, CALCA, LRRC4B, EDN1, FGFR4, LCK, PTPRC, RAET1L, LPAR1, PECAM1, COL19A1, GDF11, IL24, CCL15, GH2, TNFSF8, EFNA1, CD96, CXCL10, TNFSF12, CEACAM8, LRRTM2, CTSG, EFNA4, BMP4, COL5A3, DKK2, COL9A1, SEMA3E, GH1, FGF7, DAG1, COL2A1, C4A, TNFSF4, TNFSF15, BTLA, DSG2, IL36G, EGF, WNT2B, PLAU, COL13A1, GIP, IL34, CCL13, CCL4, PMCH, FGF19, IL21, CCL8, COL11A1, GCG, IFNA7, SIGLEC15, WNT8B, NRG4, HLA-C, SEMA6A, LAMA2, CCL14, APOA1, INHA, CD177, PTH, IFNL3, EFNA5, LEFTY2, FGF10, IL25, IGFL2, PDGFC, ULBP1, SLIT2, LPAR2, FGF17, COL4A4, CCL19, TGFB3, TAFA4, COL4A1, FASLG, CEACAM5, WNT7A, NMU, ANXA1, SLITRK1, CCL11, PTHLH, PTH2, CORT, DKK1, FGL1, NTN4, CXCL13, NLGN4X, CD47, GJA5, WNT5A, SLIT1, APOA2, JAG2, UNC5A, SEMA3C, LAMC1, ICAM2, L1CAM, F2, SLITRK4, CLEC2B, F10, INHBC, MMP2, UCN, SEMA4G, GJA3, C1QL1, CDH2, AMH, WNT5B, WNT6, IFNW1, EPGN, CCL21, IFNA14, ARTN, IHH, CCL28, REN, PPY, CLCF1, TNFSF18, ICAM3, VEGFC, IL6, AREG, GDNF, PI16, IFNA4, CD24, CD160, TAX1BP3, EFNB3, COL24A1, NPW, CHL1, CXCL9, NTN1, NMS, NDP, LEFTY1, BMP10, AVP, NECTIN3, FGF23, IL36B, PRL, CCL27, DLK1, CLSTN2, IL38, FBN1, TENM2, FLRT2, PODXL, CXCL6

Column: mmc5.xlsx-Table_S5-Unnamed_5
Genes (475): ADRB1, GIPR, LTBR, ATP6AP2, NPR1, NOTCH2, BMPR1A, DSCAM, HHIP, ACVR2A, EPHB6, ADGRB3, CLEC2D, HTR3C, EPB41L1, SSTR3, PTGER2, FPR3, TFR2, GRM8, EPHA5, VIPR2, HRH4, GRM4, FLT3, GPR75, SIGLEC10, ERBB4, LILRA4, CHRNA1, IL6ST, NGFR, PTGER4, NECTIN3, ROBO1, SCTR, HTR7, ADGRL3, IGF1R, EPHB4, SIRPA, CD200R1, GJA3, CDH5, AXL, ESR2, GRIK3, MTNR1B, EDNRA, PTH2R, CD1D, TRHR, VASN, CADM4, IFNGR1, MPZL1, KLRC1, OPRL1, NR1H4, TNFRSF17, GLP1R, OPRD1, ADGRE2, CD6, CNR2, CXCR1, APOBR, PRLR, ACKR2, SLC22A17, EPHB3, PTPRC, LTB4R, GHRHR, CXCR3, TLR8, TNFRSF13C, DSC2, CD226, CRHR1, VDR, GPR143, CXCR2, LILRB4, SELE, CEACAM1, CXCR6, FGFR3, WIF1, APLNR, NTRK2, PTPRZ1, EPHA4, HTR3B, EPOR, CRHR2, KLRF1, RORC, HTR3A, FRZB, SSTR4, PDGFRA, CCR10, EPHA3, FLT1, STRA6, NRXN1, GPER1, GJA5, PIGR, NR1I2, CTLA4, PDGFRB, ROBO2, GPR17, GALR3, NR3C2, TNFRSF10D, CYSLTR2, LTB4R2, OXER1, CCR9, HRH2, CYSLTR1, ADORA1, CHL1, FSHR, C5AR1, TNFRSF12A, PTGIR, OLR1, HTR2A, KLRC2, NECTIN1, ICOS, PDCD1, GNRHR, MCAM, TYROBP, DAG1, CADM3, VLDLR, CD36, SIGLEC1, DCC, TNFRSF1B, TIGIT, TREML2, TNFRSF8, ADGRE5, CDH3, KISS1R, CLEC4M, ACKR4, KIT, HCRTR2, CHRM2, NRXN3, EPHA1, MCHR1, RAMP3, HTR3E, CADM1, SELP, PLXNB3, VIPR1, NRP1, THBD, AVPR1A, SFRP5, BDKRB1, LRP6, DRD1, PTPRF, SFRP2, FGFR2, TGFBR3, KDR, KIR3DL2, DRD4, HRH3, P4HB, NECTIN4, GRM6, DRD3, CHRM1, PTH1R, SFRP1, ADRA2A, NR1H3, NPBWR1, CNR1, CEACAM6, TNFRSF18, HTR2C, PPARG, CCR8, NRP2, BDKRB2, TMEM219, FAS, ACKR3, PTGDR, HTR6, C5AR2, ADRA1A, HTR1E, CDH6, TNFRSF13B, PROKR2, CCR3, GPR37, AGTR1, PLXNA4, GRM7, RXFP1, INSR, GRIK1, AVPR2, CMKLR1, CD8A, OPRK1, RXFP4, NRXN2, MTNR1A, GRPR, EDNRB, PPARD, PLXND1, TYRO3, GLP2R, OXTR, ADGRG6, ROBO3, RORA, PILRA, TACR2, HTR2B, MCHR2, CR2, ADRB2, JAM3, PRLHR, IL13RA2, PECAM1, ESAM, SLC1A5, MRC1, ADCYAP1R1, CD74, PLXNC1, CCR2, PROKR1, C3AR1, NOTCH4, ROR1, TBXA2R, KIR3DL1, GLG1, HTR5A, CCR7, CRIPTO, GALR2, PPARA, HTR4, FGFR4, GRM1, ADGRG1, CD244, FCER2, ROR2, NMUR2, NECTIN2, ABCA1, ADORA2B, FLT4, LGR6, CD46, FGFR1, GRM3, CD72, PLXNB2, PTGFR, XCR1, KLRF2, GRM5, CD44, NTRK3, CXCR5, TACR1, CD27, NTRK1, CD40, CHRM4, LGR4, PLXNB1, CCR6, TSHR, ADGRL1, S1PR2, TNFRSF10A, ADRB3, CDH7, EPHA2, NRCAM, IGFLR1, ADRA2B, ALK, SPN, MPL, GRIA3, PTPRD, MC5R, DPP4, CD38, TNFRSF4, KIR2DL3, NPY1R, GRID2, GHR, JAML, CCR5, ITGAL, TNFRSF9, CD209, MC2R, QRFPR, ACKR1, RORB, MST1R, GRIA4, HRH1, ADORA3, THRA, ADGRB1, PLAUR, ADGRA2, GABBR2, CHRM3, BSG, NTSR1, CCKAR, EPHA8, ERBB3, KIR2DL1, GABBR1, HCRTR1, RXFP2, MLNR, SELL, SIRPG, CCRL2, TNFRSF10C, EPHB1, CX3CR1, AVPR1B, LGR5, CD28, EGFR, ADORA2A, CDH2, PROCR, TNFRSF10B, OPRM1, THRB, UNC5B, NPFFR1, CEACAM8, TNFRSF11A, GALR1, TNFRSF11B, TNFRSF25, PTGER3, DSG2, MET, NR1H2, IGF2R, F2R, SSTR1, SORT1, L1CAM, GJA1, GCGR, ERBB2, HTR1D, NMBR, HAVCR2, F2RL3, GHSR, CHRNA7, PGR, PTPRS, FPR1, LRP5, NOTCH3, CCR4, DSC1, CD2, ESR1, CELSR3, SUSD2, CCKBR, TNFRSF21, TEK, GRIA2, VSIR, CCR1, NCR3, ADGRL2, GRM2, EPHA7, LILRB1, NMUR1, CD22, GPR39, KLRK1, ACVR2B, GRIK2, NTSR2, AR, UNC5A, NPFFR2, FPR2, LAG3, PVR, CALCR, MERTK, KLRG1, ADRA1D, MC4R, CHRM5, TACR3, SFRP4, ADRA1B, HTR1F, CSF1R, EPHB2, IL6R, CSF3R, LILRB2, ADRA2C, LRP8, IL1RAPL1, PTGER1, UNC5D, DRD2, IL1RAP, NPY5R, SSTR2, GRIA1, TNFRSF6B, LHCGR, AGRN, UNC5C, GPR15, CMKLR2, GPR55, GJC1, PTGDR2, SORL1, TNFRSF14, TNFRSF1A, GPR37L1, CXCR4, LEPR, F2RL2, CD96, DSC3, MC1R, CD80, HTR3D, TFRC, SCARA5, ADGRB2, NOTCH1
